Gene lists read by software from the paper's tables and supplementary files (Rummagene). Names were converted to human gene symbols, whatever the organism studied; row order is not kept.

Genes (5): GPANK1, BAG6, C6orf47, PLEKHM1, PRB3
Column: jer-19015.nxml--Pt
Caption: to the resection volume, and the pathologic results of each patient are shown in **Table 2**  Postoperative outcomeG1G2G3G4G5B1B2

Paper: PMC7251339
